Paper: PMC6639711
Gene lists read by software from the paper's tables and supplementary files (Rummagene). Names were converted to human gene symbols, whatever the organism studied; row order is not kept.

Column: fpsyt-10-00494.nxml--Risk_SNPs_allele
Caption: those genes. The details of included genes can be found in Tables 1 and **2**  Potential structural imaging genetic phenotypes and possible function associationANK3APOEBDNFPezawas et al. (79)Bueller et al. (80)Aas et al. (81)Gatt et al. (83)Gerritsen et al. (84)CACNA1CCOMTDISC1NRG1ZNF804APolygenic Risk
Genes (6): CACNA1C, DRD2, NOS1, NRGN, RGS4, ZNF804A

Column: fpsyt-10-00494.nxml--Genetic_factors
Genes (8): ANK3, APOE, BDNF, CACNA1C, COMT, DISC1, NRG1, ZNF804A
